Gene lists read by software from the paper's tables and supplementary files (Rummagene). Names were converted to human gene symbols, whatever the organism studied; row order is not kept.

Genes (13): ESR1 CYP19A1 CDK2 PTPN1 HSP90AA1 VEGFA SRC CCNE1 CDC25B RAF1 ESR2 CCNA2 CCNA1
Column: fphar-16-1717293.nxml-TABLE_2-Targets

Genes (14): SRC KDR PTPN1 CDC25B ESR2 RAF1 VEGFA CCNA1 CCNE1 CYP19A1 CCNA2 HSP90AA1 ESR1 CDK2
Column: fphar-16-1717293.nxml-TABLE_3-Target_name; fphar-16-1717293.nxml-TABLE_5-Targets

Genes (12): CCNA2 CCNA1 CDK2 HSP90AA1 CYP19A1 CDC25B ESR2 PTPN1 ESR1 SRC RAF1 CCNE1
Column: fphar-16-1717293.nxml-TABLE_4-Gene_symbol

Paper: PMC12708557
